Paper: PMC10288879
Gene lists read by software from the paper's tables and supplementary files (Rummagene). Names were converted to human gene symbols, whatever the organism studied; row order is not kept.

Column: fpls-14-1155670.pdf-2-Unnamed_11
Genes (5): HR, LIAS, MAP3K14, MTR, NR3C2
